Paper: PMC7870939
Gene lists read by software from the paper's tables and supplementary files (Rummagene). Names were converted to human gene symbols, whatever the organism studied; row order is not kept.

Column: 41598_2021_Article_82633.nxml--Gene_name; 41598_2021_Article_82633.nxml--Leaf-LT; 41598_2021_Article_82633.nxml--Root-LT; 41598_2021_Article_82633.nxml--Leaf-NaCl; 41598_2021_Article_82633.nxml--Root-NaCl; and 6 more
Caption: In BestKeeper analysis (Table **4**)  Ranking of 12 candidate reference genes according to BestKeeperCVEFTu-GTPNLI2RBDAPAMAPNLI1PPIL3PTPMT1BZIPPP2ARCD1TMP
Genes (7): CNOT9 EMP1 ENPEP PPIL3 PTPA PTPMT1 SGSM3
